Paper: PMC10055401
Source: Rummagene, which extracts columns of genes from supplementary tables. Genes are given as human symbols even where the study used another organism, and not in the table's order.

Column: media-1.docx-0-Supplemental_Table_1_List_of_24_loci_containing_novel_ORFs_that_have_high_expression_levels_The_data_was_collected_from_the_subset_of_GTEx_samples_comprised_of_brain_tissue
Caption: (117,202 of 135,694) there were some striking differences, as illustrated in Table 1 and **Supplemental Table 2**
Genes (24): TUBGCP6 RFX7 ANLN NKX6-2 ANXA13 LEFTY1 GOLGA8B ANK1 ZNF628 GUCA1B SGO2 PARVG TEKTIP1 SLC2A4RG ABCA7 KLK5 AKAP3 PLGLB1 CD22 PLGLB2 CALML6 SHROOM3 HOOK2 NEXMIF
